Paper: PMC10881898
Source: Rummagene, which extracts columns of genes from supplementary tables. Genes are given as human symbols even where the study used another organism, and not in the table's order.

Column: 439_2023_Article_2636.nxml-Table_2-Gene
Genes (6): ZBTB38 PARD3 APBA1 TXLNA AQR DIP2C
